Paper: PMC7479938
Source: Rummagene, which extracts columns of genes from supplementary tables. Genes are given as human symbols even where the study used another organism, and not in the table's order.

Column: rsob200114supp7.xlsx-human_phenotypes-Unnamed_0
Caption: Human ribosomal protein phenotypes
Genes (24): RPSA, RPL35, RPL35A, RPL26, RPL13, RPL27, RPL18, RPL21, RPS17, RPS10, RPS19, RPS26, RPL11, RPS7, RPS23, RPS29, RPS27, RPS14, RPL10, RPS24, RPL5, RPS28, RPS15A, RPL15

Column: rsob200114supp4.xlsx-S_cerevisiae-Unified_nomenclature
Caption: Ribosomal Proteins and Genes
Genes (76): RPS27, RPS27A, RPL39, RPL13A, RPL31, RPS13, RPL22, RPL35, RPLP0, RPL27, RPL34, RPS25, RPS15A, FAU, RPS24, RPS4X, RPL36, RPL3, RPL21, RPL37A, RPL10, RPL15, RPL10A, RPL30, RPS3, RPL35A, RPL38, RPS15, RPS20, RPL18, RPL36A, RPS29, RPS9, RPL8, RPL41, RPL14, RPS3A, RPL4, RPS18, RPL13, RPS5, RPL19, RPS11, RPS2, RPL6, RPL29, RPL23, RPL32, RPS28, RPS23, RPS10, RPS16, RPL23A, RPL9, RPS26, RPL5, RPL7A, RPL18A, RPL7, RPS7, RPS6, RPL26, RPL17, RPS14, RPS19, RPS8, RPS17, RACK1, RPSA, RPS21, RPL12, RPL24, RPL37, RPL11, RPL27A, RPS12

Column: rsob200114supp4.xlsx-C_elegans-Unified_nomenclature
Caption: Ribosomal Proteins and Genes
Genes (73): RPL41, RPS26, RPL32, RPS2, RPL19, RPL9, RPS14, RPL18, RPS15, RPL30, RPL10A, RPS24, RPL10, RPL35A, RPL27, RPL39, RPL8, RPL13A, RPL14, RPL38, RPL3, RPL37A, RPS18, RPS6, RPS9, RPL17, RPL13, RPS3A, RPL7, RPS23, RPS5, RPL35, RPS17, RPL12, RPL22, RPL26, RPL24, RPL31, RPS7, RPL4, RPL15, RPL5, RPS12, RPL23, RPS10, RPS28, RPL18A, RPL29, RPL11, RPS19, RPS4X, RPL36, RPS29, RPL37, RPL21, RPL28, RPS13, RPL23A, RPS27, RPS3, FAU, RPS16, RPL36A, RPL6, RPS8, RPS21, RPSA, RPS11, RPS15A, RPL7A, RPS25, RPL34, RPS20

Column: rsob200114supp4.xlsx-D_melanogaster-Unified_nomenclature
Caption: Ribosomal Proteins and Genes
Genes (75): RPL27A, RPL4, RPS26, RPS10, RPL35, RPS15A, RPL36A, RPS25, RPS28, RPS5, RPL19, RPL3, RPL23A, RPL31, RPS4X, RPS16, RPL24, RPS23, RPL9, RPS21, RPL10A, RPS11, RPL18A, RPL36, RPL6, RPL26, RPL21, RPL8, RPL13A, RPL28, RPL37, RPS3A, RPS7, RPS14, RPL41, RPL14, RPL11, RPL12, RPL38, RPL30, RPL13, RPL5, RPS9, RPL34, RPL15, RPL23, RPS18, RPL35A, RPS12, RPS20, RPS2, RPS29, FAU, RPL17, RPL7A, RPS19, RPS24, RPS17, RPS3, RPL32, RPS27A, RPS15, RPL10, RPL27, RPL22, RPLP0, RPL39, RPS8, RPL37A, RPL7, RPS6, RPS27, RPS13, RPL29, RPL18

Column: rsob200114supp4.xlsx-D_rerio-Unified_nomenclature
Caption: Ribosomal Proteins and Genes
Genes (64): RPL13, RPS25, RPS12, RPL13A, RPL38, RPS27, RPS3, RPS15A, RPL3, RPS4X, RPL23, RPL5, FAU, RPLP0, RPS27A, RPL11, RPS15, RPL10, RPL21, RPS28, RPS21, RPS8, RPL27, RPL7, RPS2, RPL15, RPS11, RPL10A, RPS29, RPL35, RPS13, RPL24, RPL6, RPS19, RPL30, RPL35A, RPS5, RPL36, RPL18A, RPL23A, RPL7A, RPL36A, RPL29, RPL17, RPL4, RACK1, RPS16, RPS10, RPL18, RPL14, RPSA, RPL31, RPS26, RPS3A, RPL19, RPL9, RPS23, RPL32, RPS7, RPL12, RPL39, RPL8, RPL28, RPS9

Column: rsob200114supp4.xlsx-M_musculus-Unified_nomenclature
Caption: Ribosomal Proteins and Genes
Genes (72): RPL21, RPL35, RPS5, RPL37A, RPS12, RPS15A, RPL41, RPL18A, RPS7, RPL27A, RPL38, RPL5, RPL19, RPL30, RPL22, RPL13, RPL6, RPS11, RPL39, RPS19, RPS21, RPLP0, RPL36, RPS20, RPS26, RPS8, RPS27, RPS24, RPL26, RPS29, RPL12, RPL14, RPL35A, RPS25, RPL13A, RPL28, RPS14, RPL23, RPL17, RPL18, RPS2, RPS27A, RPS3A, RPL24, RPL3, RPS9, RPL37, RPS3, RPL8, RPL10A, RPS15, RPL29, RPS28, RPS6, RPL31, RPS13, RPL9, RPS23, RPSA, RPL7, RPS4X, RPL4, RPL23A, RPL15, RPS16, RPL32, RPS18, RPL10, RPL27, RPL11, RPS10, RPS17

Column: rsob200114supp4.xlsx-H_sapiens-Unified_nomenclature
Caption: Ribosomal Proteins and Genes
Genes (76): RPL3, RPS24, RPL30, RPS17, RPS6, RPL12, RPL9, RPS10, RPL24, RPS18, RPS12, RPS14, RPL23, FAU, RPS16, RPL31, RPL36, RPL28, RACK1, RPL27A, RPS28, RPL19, RPL23A, RPL39, RPS11, RPL35A, RPL38, RPL37A, RPS15, RPL37, RPS23, RPS15A, RPL15, RPS13, RPL36A, RPL4, RPL27, RPL26, RPL35, RPL13A, RPS8, RPL14, RPS29, RPL11, RPS26, RPL5, RPL6, RPS2, RPS25, RPL41, RPS3A, RPL18, RPS27A, RPL32, RPS20, RPS7, RPL34, RPLP0, RPL10, RPS27, RPL8, RPL18A, RPS19, RPL10A, RPSA, RPS21, RPL17, RPS3, RPL22, RPS5, RPL21, RPS4X, RPL7, RPL29, RPL13, RPS9

Column: rsob200114supp4.xlsx-H_sapiens-GENE
Caption: Ribosomal Proteins and Genes
Genes (88): RPS28, RPL10L, RPS15A, RPS11, RPS2, RPL13A, RPS24, RPS19, RPL31, RPL8, RPL18A, RPL21, RPS10, RPL35, RPS4Y1, RPL27, RPL30, RPS16, RPLP1, RPS8, RPL9, RPL14, RPL27A, RPL39, RPS27L, RACK1, RPLP0, RPL5, RPS4X, RPL26L1, RPL3L, RPS29, RPL39L, RPS6, RPS15, RPS18, RPL18, RPS21, RPL37A, RPL32, RPL13, RPL11, RPL10, RPL37, RPL15, RPS3, RPL7L1, RPS7, RPLP2, RPL17, RPL6, RPL12, RPL24, RPL29, RPL41, RPL36AL, RPS4Y2, RPL7, RPL34, RPS27, RPL36A, RPL36, RPS27A, RPL23, RPS23, RPS9, RPS13, RPS14, FAU, RPL10A, RPL19, RPS25, RPL3, RPL22L1, RPL4, RPSA, RPL23A, RPL22, RPS20, RPS17, RPL35A, RPS3A, RPL28, RPL38, RPS5, RPS12, RPS26, RPL26
